Gene lists read by software from the paper's tables and supplementary files (Rummagene). Names were converted to human gene symbols, whatever the organism studied; row order is not kept.

Genes (46): RASSF6, TLR1, ACTRT3, BEST1, TMEM190, GBP6, AUNIP, RPL29, HOXA7, C5, IRX1, ACSL5, MRO, SNRPN, LHX5, IRX5, KBTBD6, SLAMF9, SLC45A2, IGBP1, REC114, LVRN, EEF1AKMT3, RRM2, OPN1SW, TM4SF5, FCGBP, DAO, CHAT, SPATA31D1, CXCR4, ICAM2, UBASH3A, CCDC83, SCNN1B, ACOT9, SPEM1, NKAIN3, IL4, PPEF2, CDC6, SLAMF1, NDN, DNAH7, DCST2, BHLHA15
Column: 13578_2023_1174_MOESM12_ESM.docx-0-Gene_Symbol
Caption: increased in Alzheimer’s disease [11] and is negatively associated with the prognosis of gliomas [**12**]  Additional file 12: Table S5.The converting results of the input upregulated DEGs in the Metascape

Genes (161): COL1A1, CYP1B1, COL1A2, SIGLEC1, MYO7A, FGFBP1, ALDH1A3, CCR2, PLN, SLC6A20, CLEC12A, MPZL2, BMP4, APOBEC2, TCF20, GPR152, DLX3, DES, SPIN4, TTC32, SLC13A4, CAPS2, DCXR, SLC6A12, PHF11, HLA-DQB1, SLC7A11, CLEC2D, SLC22A3, MEFV, ANO5, SLC4A1, GOT1L1, PTGDR, MRC1, IFITM3, CP, ATP6V1B1, COL3A1, TMEM252, COL28A1, AKR1C3, SLC22A6, CPED1, RAD21L1, CASP4, MYH11, CD163, CASR, ENPP1, MTHFS, ASMT, FOXD1, H2AC19, FBLN5, LYVE1, NEU2, IL7, PRM1, SH2D6, CMA1, TPSAB1, EDN1, SPATA45, GJB2, SLC17A6, CARD14, MRC2, ITIH2, CLEC3A, HAL, MLKL, ALX4, ITGA5, VWF, ACTA2, IL31RA, UPB1, ESM1, ADGRG6, CTXN3, CCN5, AOX1, CPA3, BMP7, ACKR5, AIM2, PLA2R1, CLXN, H3C13, LRRC32, MISP, NLRC4, RAB19, OLFML2A, PTPRCAP, WNT6, SLC25A21, IL17RB, SLC5A5, ALDH1A2, CRABP2, NKX6-1, TRIM5, TAGLN, DENND2D, GREB1, ALX3, PPARG, FOXC2, AOAH, KLK3, GJA1, SELENBP1, SLC6A13, C1S, BATF3, WFIKKN2, SLC18A3, TBX18, PSMA8, EMILIN3, CLEC4M, COLEC12, SMAGP, CST7, MDFI, ADCY10, SERPING1, SMAD6, POU2AF1, PRRG1, CYP39A1, LAT, ELN, AOC3, CLDN19, CCDC152, LRRK1, PCARE, LUM, HSPB7, FAM180A, MPP4, C5, PF4, MGP, CCL15, NPHS2, SLC12A1, BMP6, CDH1, CA13, POPDC2, LOX, FMOD, NELL1, FOXD2, ANKRD22, COL9A2, COCH
Column: 13578_2023_1174_MOESM10_ESM.docx-0-Gene_Symbol
Caption: WT counterparts (Fig. 3A, and Additional file 9: Table S2). Noticeably, among the top **10**  Additional file 10: Table S3.The converting results of the input downregulated DEGs in the Metascape

Paper: PMC10725010
